Source: Rummagene, which extracts columns of genes from supplementary tables. Genes are given as human symbols even where the study used another organism, and not in the table's order.

Genes (62): LILRB1, IFI35, OASL, RIGI, CD68, GRAMD1B, BATF3, ADAMDEC1, WARS1, RTP4, CCL2, CD24, DHRS9, C3AR1, TNFRSF1B, GBP4, SIDT2, NIPAL2, MYOF, SH3RF1, CMPK2, MUC1, TAP1, SMCO4, DAB2, ACOT9, CDK10, MARCHF1, NBPF1, SLC30A1, SCIMP, EPB41L3, CSTF3, ATF3, CYSLTR1, MT1A, TLE1, ACOX2, FBP1, GBP1, ENO3, OAS1, C17orf58, RNH1, GCH1, LMO2, LILRB4, VAMP5, ADAP2, GRN, RTN3, FBXO6, IFIT2, TYMP, TRIM6, BLVRA, TLR7, LGALS9, HPSE, NR1H3, SLC2A6, HEY1
Column: uxad003_suppl_supplementary_material.docx-1-Neutralising_antibody_prime
Caption: databases for gene ontology (GO) biological process terms (Fig 2A–D), GO molecular function terms (**Supplementary Fig. S2A–D**)  Click here for additional data file

Genes (31): SIDT2, GBP1, BATF3, LILRB1, ATF3, RTN3, EPB41L3, CDK10, GRAMD1B, GCH1, CSTF3, MT1A, WARS1, SCIMP, IFI35, TLR7, OAS1, MYOF, GBP4, TLE1, SMCO4, OASL, TAP1, FBXO6, IFIT2, VAMP5, LILRB4, MUC1, CD24, FBP1, ENO3
Column: uxad003_suppl_supplementary_material.docx-1-Neutralising_antibody_prime_1
Caption: databases for gene ontology (GO) biological process terms (Fig 2A–D), GO molecular function terms (**Supplementary Fig. S2A–D**)  Click here for additional data file

Genes (50): C1QB, ORM1, MARCO, TP53INP2, RTN3, HES4, TMCC3, RGS12, DHX58, CDKN1A, ADGRE3, HLA-DRB4, SAMHD1, CTSL, VASP, TAGLN, ZNF550, MTMR11, NECAB2, TAP1, MPZL1, IRS2, IL1R2, HERC5, CD79A, MS4A14, SLC43A3, OAS1, CAPRIN2, RUBCNL, CLEC9A, MYOF, TMOD2, IFI6, CNOT3, OAS3, KDM6B, CSTF3, TSPAN4, PLPP2, BTBD3, IFI27, WDR35, OTOF, TRPM4, FGD2, CCNJL, APOBEC3G, POFUT2, RPS6KA5
Column: uxad003_suppl_supplementary_material.docx-2-Antibody_secreting_cells_IgA_IM_prime
Caption: databases for gene ontology (GO) biological process terms (Fig 2A–D), GO molecular function terms (**Supplementary Fig. S2A–D**)  Click here for additional data file

Genes (31): CAST, FBXL13, HNMT, ZDHHC1, ABI3, FAM156B, ADGRE3, RRAS, PSMA4, GPR137B, CAMK1D, SGK1, DNAJC3, ADAMTSL4, SASH1, ST3GAL5, BASP1, H1-2, NOXA1, TAF1B, NAMPT, RAPGEFL1, HLCS, C17orf58, DHRS9, TRIM5, GNS, SUSD1, DUSP1, KAT8, RAPGEF2
Column: uxad003_suppl_supplementary_material.docx-3-IFNγ_correleting_genes_prime
Caption: databases for gene ontology (GO) biological process terms (Fig 2A–D), GO molecular function terms (**Supplementary Fig. S2A–D**)  Click here for additional data file

Paper: PMC10038321
